Gene lists read by software from the paper's tables and supplementary files (Rummagene). Names were converted to human gene symbols, whatever the organism studied; row order is not kept.

Genes (1281): PTPRM HAND1 NINJ2 NETO1 MTHFD1L TCF7L1 LDLRAP1 ATP6V1C2 IRX1 ARHGAP15 GNG11 ARMH3 KCNH2 CNTN6 SLC14A2 NCOA2 BAG3 CCL26 HMGA2 SMAD3 OSR1 NTMT2 PKD2L1 LPAR3 MSI2 CCDC157 COL4A2 LCA5L KLF6 ACOT13 ANP32B CARMIL1 MAGI1 TSLIG3A LZTS1 PHF19 LZTS2 PRKG1 DCN UBE2Z IQGAP2 MPHOSPH10 DAB2IP APOA1 IL18RAP TNFAIP3 HAND2 COG6 FAF1 MBD5 KIF13B CFH FGD5 AJAP1 POU2AF2 RIPK4 PDE4B NLRP3 XKR4 FOXL1 ABCG2 SNX16 MYO1D FBXO3 CDKN2C GPC5 NOX4 C1S PRICKLE1 CDH13 PARP12 ABCA8 CLXN CACNA1D CLDN17 C2 TGFB1 OR4C45 CYP21A2 MRPL12 FNDC3B POLB HNF4A MTERF1 SELP CGNL1 ABI3BP CDKN1A PCSK9 RNF175 MAML1 OBI1 MYO9B NYAP1 ZNF385D ZFPM2 B3GALT4 CNNM1 ADAMTS8 PLCL1 GYPB BRAP ABTB3 SMIM29 APOH ASZ1 EXOG GATA6 PITX2 KCNH8 PRDM6 DCLK2 TRAPPC9 COL21A1 ELL SUCLG1 TMTC1 TAFA4 YES1 NKAIN2 LOXL1 ADAMTS2 IL33R TIMD4 TINAG PIGR DKK1 ATP8A2 SNX5 ZNF385B RSBN1 NUMB SYNE2 ATXN3 CILP2 FN1 STX2 ADM ARSA AZIN1 PCDH15 THBD FUT8 MAML3 ZNF367 MACROD2 PALMD GRIA1 HRCT1 PINX1 PCDHGA1 MOB3B LRPAP1 DAOA DTNA RARRES2 SFR1 CST3 FHIT SPTLC3 GPR55 ATF1 ZDHHC22 FCHO1 ZNF71 ABCG5 ANKRD44 TNS3 MIX23 PTPRG SIRPB2 BCL6 BCL11A NOA1 COL24A1 EBF1 MDGA1 ACTBL2 PPP1R3B OLA1 TGFBRAP1 CDK5R2 GBF1 SESN3 INPP5B TBXAS1 ACYP2 SYT9 STAG1 CMTM6 PDZK1 CDH4 GJA1 CD46 ARHGAP24 CLNK CLSTN2 ARHGAP10 MTHFD2L OSBPL3 SLC22A11 DNAAF1 TNNT2 PSRC1 CYP2C18 FBN1 BLOC1S5 CSTPP1 SLC10A7 RHOA ZC3HC1 PTCH1 ANO1 SMG8 GAREM1 BRCA2 SOX6 PNPT1 FBLIM1 OSBPL10 UBE2E3 CDH2 VPS11 CC2D2A PDLIM5 ZNF587 ZBTB17 GPR149 HPS4 ILRUN PIK3CG SYK IQSEC3 MYLIP FMO1 AGXT2 OCM2 TENT4A TOMM40 PRKCE CLN8 CDC25A KNG1 KCNN2 PCSK5 RAD50 TMPRSS11F GPR26 CEP83 FRMD4B PLA2G2A PIK3AP1 PPP1R12B AKAP13 DTNB KCND3 FRK KCNRG RUNX1 ACTRT2 ALDH1A2 ARID4A ARHGEF28 FLI1 MICAL3 ABCA1 FRMD1 TSPAN9 MDN1 GOSR2 NAT2 CDH17 HNF1A ATXN1 MKLN1 PPFIA2 EFCAB13 NCAN UMODL1 DAGLB WBP1L FRMD4A SHROOM3 FADS1 CHRNB4 ITSN1 SEC24D FUT5 UFSP1 IGF2BP2 RTP5 VWDE LAMTOR4 N4BP2 ZNF827 MTMR3 CBX7 GCKR SRFBP1 CYP17A1 FRAS1 ERRFI1 HDGFL1 SLC9A4 SUPT3H P3H4 MSC FAM167A CADPS CD34 SH2B1 MSRA LRRC63 DLG4 EEF1E1 ZNF608 SOX17 JAKMIP1 CUX2 SERBP1 SS18 CTNND2 MRTFB LDB2 KIAA1217 EXOC4 RELN SSBP3 CWF19L2 SPOCK3 WWOX IL36B HLA-B STOML1 DNAAF2 ATP2A2 STN1 SUGCT PEX5L NUGGC BCAP29 ARHGAP42 IGFBP3 ANK3 PYY NPC1L1 MYO3B SLC8A1 N4BP2L2 HPR CMTM7 HLA-DQB1 CAMK1D FHOD3 FBLN1 JCAD FSTL5 PLCE1 ATP1B1 RNF4 WDFY4 TRHDE WNT11 SETBP1 F12 AKAP12 COL4A3 PLAT HDAC4 ERG ADCY9 USP25 CDH6 ABO AKT3 GPR158 PPIL1 CREBBP FGG TOP1 TSPAN11 PCDH18 L3MBTL4 EGFLAM SERPINE1 RBBP8 CD300LF CACNA2D3 ARL15 KHDRBS3 FGA CCM2 NEUROG3 TSPAN15 ZPR1 MAD1L1 FEM1C KCNE2 ITPR3 ADCK1 SH2B3 KCTD1 PDS5B NEK9 COL25A1 SLIT2 GABRG3 TSBP1 ALKBH8 SLC25A21 BMP2 NSMCE1 IMPG1 DPYSL5 LRRC7 SCN2B MSX1 BRD1 CR1L ZNF343 KLHL29 GPATCH2 LIG3 VWC2L SPSB4 SLC1A1 ISL1 SCN10A ATRNL1 KCNQ3 PPARGC1A TTC39B ABCG8 APOC1 NOS1AP LMO4 BMAL1 CAV1 CAPS2 MYH6 CXCL13 NECTIN2 IGSF5 KCNJ4 CELSR2 FGF5 GAR1 SLC4A4 B3GNT7 KCNN3 CPNE5 GPR20 GATA2 TNFRSF13B MRAS HMGB1 FGF14 RFX4 MESP2 ALG10B MXD1 ARVCF SNRPD2 RSPH6A BAZ2B DAPK2 SMARCD3 PRSS12 KCNH7 MYLK4 RAB11FIP3 PLPPR5 MYOT DNAJC21 ESR1 CANX ST3GAL3 MET ACAD11 EXOC6 NBEAL1 LRP1B NRXN3 B3GAT2 COL4A4 MS4A4E GCC1 NFAT5 LDLR FAT1 VLDLR TCF7L2 CDC5L CRCP NHLH2 ANTXR2 CENPW GEM NPAS3 SMARCA4 MAFB ZNF438 PTPRN2 EPHA3 KCNE1 FERMT1 ZNF800 OPCML GIMAP1-GIMAP5 NKX2-5 CYP3A5 LY96 MYL12A LHFPL6 ATF3 ZFPM1 AOPEP PKD1L3 KIAA0753 IL1R1 GCNT4 CLCN6 MEF2C LEKR1 CHRM2 TMEM106B GTF2B FAM114A1 PAPPA2 RNF130 PKNOX1 MYH11 VAC14 ZFHX3 NRG1 STRN LPL DCLK1 ACHE INVS ITGA1 ENPP7 WNT8A FGD6 SMYD2 HCN1 ZHX2 IER5 CNTNAP2 SCAF11 POPDC1 SAYSD1 PLPP3 MOV10 CACNA1E NEDD9 SHOC1 EVX1 CAND2 HPCAL1 ANKFN1 FGB HHIPL1 DENND5A HBEGF RBFOX1 NUP205 UGT2B7 NUP153 ADRA1D PLN TMEM163 FRMD3 YTHDF3 SLC24A3 SLC2A9 RNF207 UGT1A1 OTUD7A FSTL4 ZBTB49 RIT2 MYO3A PPHLN1 HMOX1 MAPKAP1 EMCN DSP VEGFA PKD1L2 MYL2 SLC38A12 GRIK1 ADAMTS12 KLHL42 CHD9 TTLL5 NCOA6 PPFIA4 MYCBP2 ZNF274 DLGAP1 HGF ZHX3 HHAT TNFSF10 CCDC126 RGS2 BAMBI GUK1 PARK7 BACE1 VTA1 PLA2G7 ERAP1 ELMO1 NAAA RBPMS2 MRPS6 PLCG2 SPIRE1 TSPAN2 TMC7 LRRIQ3 TEKT5 TRPA1 MCF2L CITED2 FAM89A NUCKS1 MCTP2 PDSS2 NSG1 FADS2 FARP2 CH25H BTG1 DIP2B TNS1 TANC1 MTARC1 GRM8 CDH9 PCSK7 MAST4 SV2C KCNAB1 POFUT2 RREB1 NUB1 IRF2BP2 SPATS2L GOT2 MINDY4 DCHS2 PPFIA1 CNOT1 NKD2 ANGPTL3 UTRN CEP85L RASSF3 ADH6 NOX5 ARHGAP26 CACNA2D1 RRP1B FRMD5 CEP164 CAMK2D SVIL TTC8 P2RX3 MED13L SF3A3 LCN15 KCNJ2 FRY KIAA1755 ANKRD9 KCNJ5 SCN5A YWHAQ NEIL3 KCNK13 ACOT6 KLRC4 DYSF ACTN1 PPARA CEP120 ERP44 TENM3 CHD3 ID2 DNM3 FOXP1 CETP TRIB1 GALNT2 ABI2 JAG1 SINHCAF GFRA3 NFIA APCDD1 MRPL37 APOB SYNPO2L UMOD MYO1E FBXO15 TMEM132D MITF DNM2 PARVA PDZD2 MFSD2A LMOD1 RASGRF1 ACTN4 HFE ST3GAL4 ASTN1 SLC2A12 GIP BCL2 LY86 TBX20 TMPRSS11D UBE2E2 TRPM3 SCAI HABP2 AGL NFIB FHAD1 PARD3B RBPMS SLC20A2 SELENOI TRIM5 FOXD2 CPT1A SETD6 LRIG1 WDR12 NCALD DNAH11 SYT10 RSL24D1 RARS2 MICU2 FAR2 PSD3 USP1 GBP3 EYA4 SPON1 KSR2 REPIN1 GNA15 CAAP1 VMP1 LNX1 CFDP1 RNF213 PARP4 HDAC9 SNX7 SAMSN1 SP3 FLT1 HECTD4 ST6GALNAC3 ARL9 PARP1 ATP2B1 OR10J1 TBX3 ALDH2 KLF12 ALDH8A1 RNF220 OSM RASIP1 SC5D BABAM2 F11 KLHL38 TOGARAM2 ASGR2 DNAJC13 ADAMTSL1 ADGRD1 NEGR1 NRP1 AGMO ICMT TP53BP1 CCND1 PLEKHG7 UTP20 NOS3 SMARCAD1 LYSMD4 HIVEP3 CEP41 ZNF536 BCL11B TMEFF2 NPVF SLC25A52 ARHGEF12 PALLD WWTR1 KLKB1 FIGN LPA PSORS1C1 LHFPL2 ABL1 CAPRIN1 CALCRL DRD2 MEPE CNNM2 SPC24 NPC1 TRAM2 VSNL1 FARS2 COL6A3 TMEM212 BCL7A PFAS SH3PXD2A CCND2 GPAM HAO1 SWAP70 IPMK UMPS GATA3 MORN1 ARHGEF3 SLC9A9 DCP1A SOX9 EPB41L4A ASIC2 CRP SYNRG LHPP IFRD1 CFAP43 SLC22A3 CCDC141 JAKMIP2 MCM8 SPPL2A CNTLN NEK11 PRDM16 FGFBP2 PFKFB3 CPNE4 MTAP STARD13 AHDC1 FUT4 CBLN2 NEBL STEAP1 MN1 PDE3A B4GALNT2 SRL ANGPTL4 TDRKH PPP1R14C DPP6 CHL1 MRTFA CASR PARVB PKP2 UNC5C PRDM11 NOC3L KCNK3 LDLRAD2 KCNMA1 CDH7 MUC21 SKI DGKB PLEC EIF4A3 TTN C1GALT1 THEMIS POU3F2 XRCC6 APBB1IP ADGRL1 RBBP8NL FASTKD2 PLD5 ERI3 MAPT PHACTR1 STXBP5 SLU7 ZNF804A CCDC97 SERPINI1 CDC23 LIMCH1 PAPPA HIVEP2 SLC17A4 NAP1L1 MCC SLC10A2 EDIL3 EPB41L2 SIGLEC6 DPYD CEMIP NDUFA11 SERPINH1 RPUSD4 MRC1 FBXL20 ROBO1 SVEP1 SORCS2 CASZ1 GNG7 SLC35F1 SGCZ WDR33 STAR CTAGE1 RUNDC3B ABCC1 MAP1S BDP1 HCN4 F3 SUSD1 HLA-C MSL2 SNRPN PPP6R3 ADRB1 TRIM29 NDRG4 PROCR BLTP3A CAP2 PLEKHG1 BMP1 TCF21 CLMN IL10 GRM5 ICAM1 PGPEP1 TGFBR3 LEMD3 ABCA3 RORA CCDC197 SLC26A11 FAM117B LRP4 UQCC1 F2 SLC38A3 TNFSF13B SHTN1 IL12A IFT88 RAB31 PPARG MAPK14 NPPB GPR83 SLC2A13 FLRT2 CDC50B HSD17B12 SLC44A2 DRD1 INSIG2 ZNF787 LITAF C5 CYP7A1 SIPA1L1 TGFBR2 RPL21 GGT7 CNTN5 CASQ2 ADGRL2 OSBPL7 SIN3A PKD1L1 GABRB1 CABLES2 TGFBI MRC2 ZNF716 MIA3 KAZN GUCY1A1 EMP1 HPGD ADAMTS7 MAML2 ACTR2 MAP3K7CL IRX4 NME7 PTPRJ DNAH5 ADGRL4 RHOB SYNM MTPN PKN2 DZIP1 SYNPR ME3 COL4A1 SOX5 FURIN USP3 LRP1 LIPA PRKCA VTI1A PLRG1 OAZ3 CAPN9 RYR2 IL38 AGBL1 LRFN5 PTGR3 RAP1GAP2 RGS6 CSMD2 P4HA2 SMG6 CEP68 HSF2BP FBF1 TSHZ2 DOCK5 FHL5 GALNT17 ZNF383 TLR1 NOTCH1 SPATA7 TKT LDAH ATG7 AP3B2 GNB4 CDKN2B ITGA9 TCEA3 TJAP1 ERBB4 OLFML2B PLCL2 APOE PHB1 LRP6 MAPK10 ADAMTS17 SEZ6L ULK4 DPH5 PECAM1 LIPC CPNE8 NEURL1 CHIC2 DENND1B TFCP2L1 AUTS2 BET1L EHBP1 HMGCR ZFP64 C12orf75 RSU1 YPEL2 SLC22A23 LEPR KCNK5 ADH7 MEIS1 ZNF652 QKI BMP8A FGGY DGLUCY SLCO1B1 ETV1 NTRK3 CD80 TFPI DSCC1 WRN PEX2 SLC39A8 OASL USP43 WIPF1 PLEKHA7 RARG KDM4A STARD7 PSMG1 SH3GL2 THBS2 MGAT4A CTNNBIP1 TRIM9 NAV2 SORT1 CSMD1 FKBP5 SEMA6D HGFAC GDPD5 PDGFD BTD PRRX1 PRICKLE2 CSMD3 TEK TUBA3C GREM2 GNAL CACNB2 CSNK1G3 IMPA2 ALDH7A1 AFAP1L2 RYR3 IL36R F5 RSPO3 BCAS3 ZNF618 MCF2L2 GMPR HSPB8 CTSG CPS1 FABP7 LAPTM4B PI16 SLC12A9 NDUFA12 BCAS1 ATXN2 PLEKHO2 PDE11A EDN1 TBX5 PTK7 GPM6A NUCLEOLIN KPNA1 FCAMR AGT WIPF2 ELL2 KCNH1 HMCN1 TBC1D4 TNIK BCHE SLC4A7 MECOM ASPH IFNL3 PLG KCNQ5 AKR1D1 THADA EPAS1 ABCB5 SPINK2 BMPR1B MICAL2 JMJD1C CDH11 HTRA1 ROS1 STARD9 ZDHHC2 DEGS2 ACTR3C RGL1 GRIN3A SMAD9 C1QTNF7 MERTK LRCH1 STAT4 TP53I11 LPP SCARB1 EXOC3L2 DLEC1 ARHGEF26 WDR1 EDNRA CRIM1 LRIG3 AGAP1 NEO1 PPP1CC LARGE1 AP1G2 LIPG CXCL12 GALNT10 TMTC2 CCDC60 GJD2 BICC1 NAV3 GRK5 CLEC19A RNF13 COL1A2 SLC17A1 OPRM1 DOCK7 ANKS1A MACF1 PRKD1 HOXB7 IGF2R SCD5 FDFT1 KCNQ1 LRFN2 FNDC1 SLC39A14 E2F6 MAGI2 STK32B TAF1C PTPN3 NYNRIN MTSS1 CACNA1C TSPAN14 DDAH1 IL6R HBS1L PTPRT POU2F1 COMP RAD51B EML1 RGMA CTNNA2 FOXP2
Column: hcg-12-e002353-s009.xlsx-A_GWAS_Table_EBI_CVD_GWAS_SNPs-REPORTED_GENE_S

Genes (378): HFE ADAMTS7 FHAD1 LIPA GEM HDAC9 PLEKHO2 CAPRIN1 MAML1 HDAC4 HMGCR KCNE2 TOMM40 AGL DLG4 ZPR1 ZHX2 CPS1 ACAD11 WDR12 PIGR CD80 KNG1 DGKB ABI3BP PCSK9 MTHFD1L TNS1 MDGA1 DCN DCLK2 LRFN2 LDLR OSBPL10 CNNM2 ROBO1 RGS2 SEC24D VEGFA SWAP70 CAMK1D IGFBP3 GPR26 NRXN3 PLG CBLN2 TIMD4 NEUROG3 FCAMR SLC4A7 PPP1R3B SPATA7 CACNA1E ZC3HC1 OBI1 ALDH1A2 CCDC197 SORT1 PLA2G7 KCTD1 AJAP1 TRIB1 PRKCA HECTD4 WBP1L PDGFD JCAD NEBL HMGB1 CST3 NPPB KLHL29 SETBP1 KSR2 ADH7 ZNF383 RYR3 NCAN IRF2BP2 CSNK1G3 FRK MEPE CASZ1 PCSK7 HNF1A SMG6 CD300LF RAB31 UGT2B7 FABP7 BRCA2 PLCL2 LY96 E2F6 DLGAP1 FBXO15 GRK5 QKI PPARA KCNN2 MSRA LEKR1 ALKBH8 KCNK5 UGT1A1 PDZD2 BRAP PAPPA2 C2 SLC39A8 MCTP2 LPA CSMD2 ZNF608 BCL2 APOB PLEKHG7 MOV10 CDH13 TMTC2 PARP4 IRX4 FURIN C12orf75 MRAS SAMSN1 EHBP1 LARGE1 STEAP1 TSHZ2 PLPP3 DNM2 SLC35F1 ST3GAL4 PINX1 CUX2 SYNM MAPK10 KCNAB1 LRPAP1 RNF13 FADS1 GRIN3A TSPAN11 OPRM1 BACE1 B3GALT4 ATP2B1 TNIK FOXL1 ZFHX3 CAPS2 FSTL4 GUCY1A1 PIK3CG UFSP1 EEF1E1 OASL ZNF385B ABCG5 PITX2 GOSR2 ANTXR2 CANX CMTM6 APOC1 CD34 TNFSF10 ANP32B ZNF618 MSI2 FHL5 LIPC INSIG2 NUGGC ARMH3 MRPS6 SUPT3H EIF4A3 STARD7 ERBB4 TMEM163 IFT88 GJA1 F12 RARS2 MAFB CHRNB4 BLOC1S5 CACNA2D3 SLCO1B1 ULK4 TTLL5 ANGPTL3 COL24A1 PLCE1 PSRC1 CILP2 ATXN3 ALDH2 BCHE HPR WDR33 PLCL1 TSPAN2 PRICKLE2 EMP1 KCNH8 JAG1 MTARC1 VLDLR AGBL1 ADCY9 KLF6 MACROD2 ZNF385D OAZ3 DOCK7 ABI2 CR1L MYO3B APOA1 NECTIN2 LYSMD4 LPP ERRFI1 MAST4 AP1G2 FN1 MTMR3 NRG1 SLC1A1 SERBP1 SNRPN MECOM MYH6 SOX9 LDLRAP1 ACYP2 SCN10A PLEKHA7 FLT1 KCNJ2 SLC17A4 ESR1 ALDH8A1 PEX2 PTPRN2 PCDH15 MYL2 APOE UTP20 ITGA1 SLC12A9 UMOD SMARCA4 SPIRE1 SLC25A52 CXCL13 SORCS2 NAV2 GPAM NYNRIN RTP5 FNDC1 RNF130 KCNQ5 FAT1 CCL26 MIA3 GCKR PHACTR1 PARK7 ABCG8 GRM8 ATP6V1C2 CDKN2C WDR1 DNAH5 EDNRA DTNB CCDC157 POU2AF2 HHIPL1 CXCL12 CHL1 CLSTN2 TRPA1 SMAD3 GALNT2 COL4A2 CYP7A1 ANKS1A TOP1 LRP1 APOH KCNK13 MESP2 CASR IL6R ZDHHC22 CDH9 TMEFF2 NUMB CETP IGSF5 YTHDF3 TNFAIP3 UBE2Z LRIG1 PLEC CELSR2 RAP1GAP2 FBLIM1 TSBP1 SHOC1 SUCLG1 ABO FIGN SOX17 NEK11 EBF1 SEMA6D GALNT10 LRRIQ3 KCNQ3 ADAMTS8 ATRNL1 DLEC1 IPMK PLD5 SIN3A SH2B3 DNAH11 ATF1 NUB1 PROCR RSPH6A MYLIP BCAS3 FGF5 LRP6 GRIA1 HNF4A SIGLEC6 FBXO3 FAF1 CACNB2 CSMD1 PPP1R12B TNNT2 CLXN ADM CDH7 ZFPM2 CDH4 MRPL37 COL25A1 TCF21 MTAP GBP3 CDKN2B TCF7L2 NOS3 NPC1L1 CPNE4 CHIC2 SPTLC3 OSBPL7 COL4A1 LPL SPSB4 SNX5 GPC5 RIT2 FMO1 TGFBR3 SLC2A13
Column: hcg-12-e002353-s009.xlsx-B_Targeted_CVD_GWAS_SNPs-REPORTED_GENE_S

Genes (7): IRF1 RELA ERG NFE2L2 JUN JUNB CEBPD
Column: hcg-12-e002353-s008.xlsx-HAEC_TF-Antigen

Genes (30): GABPA PAF1 ATF2 NCOA2 RAD21 SMC1A VDR CTCF EPAS1 MAF1 SPI1 HIF1A WDR5 CDC73 NR3C1 SP140 RXRA PPARG BMAL1 CTR9 CLOCK LYL1 CDK9 NR1H3 MAF JMJD1C LEO1 EGR2 CEBPB CDK12
Column: hcg-12-e002353-s008.xlsx-Macrophage_TF-Antigen

Genes (351): LAMA3 TRAK1 BBS10 PAQR8 BACH1 IQCB1 AKIRIN2 MCC ODAD4 ATP2C1 TMEM200C SCHIP1 CTTNBP2NL TBC1D7 FHL3 CA11 SLC36A4 MAPRE3 CNTRL GBP5 ARGFX PMF1 HPCAL4 ZNF385C C1orf210 CLEC14A ARID5B METTL18 ARHGAP24 AKAP12 CBX3 ANKMY2 SUPT7L FIRRM BMP6 HOXA4 PBXIP1 ZSCAN29 ILRUN GINS3 NFKBIB DKK4 DAGLB DYNC2LI1 ZNF274 WNT8A AKT3 TAAR6 SH3PXD2A TNIK DHX58 POLQ TRAIP FDFT1 GZF1 RPRD1B RMC1 GHDC OXR1 FGF1 DDAH1 BACE1 PARP11 MITF RERE RFTN2 AIDA ZNF391 GSS TEK TSPAN15 BTD BUD13 CDH13 DLX5 XAF1 ILDR1 VGLL4 DCN CMSS1 GJA1 ARHGAP12 FERD3L THBS1 AAAS CPEB4 TOMM20 JAG1 TRAP1 POGZ LPCAT3 PLS1 POLR1F BEST1 LYRM2 SNX10 ZNF585B DTNA MX1 PUF60 SPATA7 TMEM40 LNX1 TFPI STK17A QRFP WDR5B SLC14A2 ZSCAN9 TLCD2 EEF1AKMT1 CARD14 RGS4 PDE4B LHFPL2 TIGD2 DLK2 RAB29 BCAS3 ERG28 IQCJ C1GALT1 RPS6KA5 CAV2 SIK3 KCNK15 MCM3 PSMD5 ADH5 ARL14EP ST3GAL4 CABLES1 PTPN3 ABT1 RIPK3 SMAD3 RAB3D MYO3B ATG16L1 SMARCA2 FBF1 DCLK2 KLHL26 ANKRD9 TMED1 KIAA0319 CCDC200 PIGU FDX1 LRRC25 SRP54 GNA15 S100A10 PARP2 BRIP1 LRRC30 AASDH CAPG GIGYF2 AKR1A1 HRG ELP6 IL6 CNP PHLDA1 RPL37A SPRED2 FGG MARCKS CUX2 GIMAP2 LHX9 BCAP29 SHC4 BLID HINT3 BCO1 USP24 FLVCR2 IL3 SLC44A2 SPATC1 COXFA4 SMG6 ANK3 ZNF471 DRD3 PRR16 CHRNA1 POC5 POMP TMEM196 CMTM8 LRRC40 DMAC2 NKIRAS2 WDR73 TMEM44 RIMS4 NOA1 PCBP1 APOBEC4 BLZF1 MAP9 ADAMTSL1 TM9SF1 ANGEL2 CEP290 TSPAN13 RNF19A CNNM2 CDX2 SC5D ARHGEF3 ARTN HAO1 SORL1 FOXN2 EGFLAM IFT43 EOGT HOXD3 C8orf58 LYRM7 RPL22L1 NAGK GORAB H4C11 TSC22D4 MECOM CCER1 UBASH3B PLEKHA1 SLC8A1 ERCC4 SNX27 ADTRP SLC15A2 PIP4P1 ABI2 ATP2B1 MET SEMA5B FLT1 SPAG1 HOXA2 ZPR1 CD86 SLK OSBPL3 SMAD9 TMEM256 SLC25A28 ANXA4 PITX3 GSN POMGNT2 EPB41L2 COQ7 IL4 MPV17 FBXO40 INHBE NR1D1 GATAD2A TNFAIP3 CALCRL LEKR1 AGL ADAT3 RP1L1 YPEL2 LDAH GBP2 STPG2 YES1 DNAL4 TDRKH SH2D6 GOLGB1 ANKRD42 VPS33A SHBG SGK1 TRIM34 AMN DPH1 TGFBR3 SCPEP1 IFT74 EFEMP1 PDLIM5 GTPBP4 DCP1A FRK HOXD9 MTAP HIVEP3 SDAD1 ARHGEF12 RPS21 RARB UBE4A CREB3 ARL4A PDGFB FAR2 ALDH1A2 NPC1 SLC46A3 AIG1 GNRH1 SMARCD3 LECT2 RIOK3 RGL1 SLC12A3 RAB3GAP2 FBXO11 MARK2 ABCD2 TESK2 CCDC121 IL9 CPD GIP PRICKLE2 MAP3K7CL NLE1 FOXP1 SENP7 LEAP2 TMEM45A CNOT7 GSPT1 USP50 TGIF1 ZFHX3 NEMF PTPRF MGST1 SKAP2 KCNIP2 FOS DUSP10 PDLIM7 MAST4 CRHR2 FSTL4 MIA3 DDI2
Column: hcg-12-e002353-s010.xlsx-AEC_80kb-Interacting_Gene

Genes (225): CPEB4 ZFHX3 C5 CMTM7 ZNF318 STN1 SMARCD3 SCN2B PNO1 CFAP43 ANXA4 CABLES2 EPB41L2 PRKCH SPPL2A SETD6 ANK3 POLB NSRP1 DCP1A SRFBP1 GBF1 ZNF638 MSI2 CSNK1G2 SMAD3 PLEC LHFPL2 STXBP5 DOCK5 ARHGAP24 BOLL ATP2B1 NOX4 ZPR1 TP53BP1 MITF DOK3 GGT7 ABL1 DNAH2 TTLL5 UBR3 PCSK9 CBX7 CLCN6 ATG7 SLC39A14 ZNF71 PINX1 BCL7A BABAM2 BACE1 ST3GAL3 TRPM7 GOT1 DHX58 LIG3 SPAAR PRRX1 SLC30A3 TEK ATP1B1 PROCR TMEM258 TSPAN15 LDAH CDH13 GGCX NUCKS1 R3HDM2 INPP5D MYL12A VLDLR MAP3K7CL CCDC97 SLC35F1 RARS2 ELP6 NYNRIN ABI3BP ELL DPYD L3MBTL4 ATF3 MIX23 CREBBP TGFB2 FBN1 BLTP3A GSN RARB BTD GCKR RNF19A PGPEP1 MXD1 PKD1L2 PDLIM5 ETV1 DPYSL5 DCLK2 DNAAF2 NAP1L1 FAM13A SMAD9 SMG6 PARK7 FBF1 BCAS3 PLEKHH2 GSKIP BCL6 IL6R RASIP1 TNS1 CAND2 NSMCE1 DGLUCY KNG1 RCOR2 IP6K1 HIVEP1 CUX2 SH3PXD2A HOXA3 CNNM2 VAT1 RGL1 ARL9 FRK CAPZA1 GNA15 C1S DENND1B MYH7B ADAMTSL1 YPEL2 PHACTR1 TMC7 HTRA1 NAAA ST3GAL4 SELP COG5 C1GALT1 NOA1 FDFT1 FOXP1 DTNA MGST1 INHBC DLGAP1 PRICKLE2 NPC1 NFIB FN1 MTHFR KIAA1755 FRMD4B MARCHF1 CAV1 ZDHHC2 NUB1 GLCCI1 GBP3 DNM2 DNAJC13 P4HA2 TRIM5 FLT1 DDAH1 PTPN3 CD93 SLC44A2 WIPF1 TDRKH ABI2 MEIS1 ILRUN PDE11A MAST4 MECOM SH2D1B ARHGEF12 PAQR8 DYNC1I1 KCNAB1 ULK4 ACTN4 HNF4A GOT2 CPNE8 CNOT1 KAT2A MUTYH LRRC7 ALPK3 TGFBR3 ARMH3 TMEM44 PLPP3 KDM4A EGFLAM GIGYF2 LEKR1 PLAT RARG TGFBI AKT3 IGF2BP1 NCOA6 MIA3 FAR2 SHBG AGL GSS ABCB5 LNX1 BMPR1B ANKRD9 ARHGEF3 RAD50 MCC OSBPL3
Column: hcg-12-e002353-s010.xlsx-AEC_80kb-Nearest_reported_Gene

Genes (270): ARMC12 HPGDS ZNF32 PRND TENT5A MCM3 PRAM1 PHACTR1 BMP2K ADAMTS7 CDH6 TMEM87B PBXIP1 TIGD2 ZSWIM2 SERTAD4 CCDC112 ZDHHC22 ARHGAP20 SPPL2A CCNT2 MET KCNK17 GNGT1 PARP10 FAR2 SH3BP5L DTNA EPB41L4A SLC22A1 CST9L SMG6 CD46 PAQR3 TSHZ2 SLC25A31 KALRN CREB5 SSR3 AGXT2 NSG2 STXBP5 CCDC121 PKIB RIT2 CRH CACNB2 C5orf63 ADH5 PAFAH2 DKK4 SRL MAST4 MAP9 MLXIPL ANK3 TCF21 NOS1AP TFPI2 GYG1 ZNF385C ESR1 FGA EFCAB5 TRABD2A PDLIM7 SNX10 KCNK7 MILR1 IRS1 ARPC1A PDE7A DMP1 FETUB SLC8A1 RCAN1 CLDN14 CAV2 SEMA6D KCNAB1 FGF5 ESF1 MTARC1 CAND2 STAU2 AKAP12 SLC4A4 TAF1A NRXN3 TNIK CAMTA1 GFY RPS21 SPATC1 EFNA3 GADL1 IL1R1 SYNE2 FOS SORT1 BLM TEX55 AKAP7 DPYD TIGIT ANXA4 SEMA5B PPM1G SIK3 NPR3 AIDA PTH2 CNNM2 FBXO40 GREM2 DTNBP1 MARK2 BANK1 IGF2R HIC1 DMWD CDH4 IFT43 BUD13 JAG1 POLR1F MTHFD1L KCNK10 MAP2K6 HNF4G FBXL22 C1GALT1C1L DAB2IP TMEM184C MARCKS LHFPL2 LRRC30 NFIB PLCE1 C1orf94 RPS12 PPFIA4 ASPH SLC22A2 RAB3GAP2 MIA3 TM4SF1 SLC17A2 DNAL4 TLR2 DCLK2 NTM MYOG DDAH1 RFT1 CHRNB2 MYL2 OR52B6 SLC2A2 NAV2 TBX3 TMSB10 CANX FOXP1 MAT2A ARHGAP24 ZSCAN5A GEM BTD GRIA1 CYP3A43 CLEC14A GPAA1 SLC45A1 KCNH1 CHRNB4 NOL7 RPEL1 HOXA9 MTAP TGFB3 PRG2 CFAP299 CYB5R5 PPP4R2 MSI2 IGFBP3 CCDC169-SOHLH2 DECR1 PCBP1 RNF7 SRRT ARGFX GDPD5 BET1 CCER1 WWP2 HDAC9 BMP6 KLHDC10 TIPARP USP4 OSBPL10 RIPK3 POLQ PIWIL4 HOXA5 ZNF583 HDDC2 R3HDM2 AQP9 SIRT5 SOX5 RNF220 ARHGAP25 TSEN15 RPL3 LPIN3 CDKN2C SSTR1 PLEKHG1 SELENOK TRPM7 PGAP4 MMEL1 RP1L1 ACYP2 GJA1 ZNF385B VWDE DNM2 SMAD3 SLK GSN CELA2A TAF1B MAP3K1 SLC30A10 NAT1 KCNK16 BMPR1B CABIN1 REEP3 GRAMD1C UBA5 SEM1 POP5 ELOVL3 PHLDA1 FNDC1 NUAK1 DGKB C1R BOD1 ANKRD28 MECOM BRCA2 SMARCA2 SELL KIFAP3 TDRD15 STPG2 MTHFSD AP1M2 COPS6 MCMDC2 RMC1 GPD1L PLA2G2F COMMD2
Column: hcg-12-e002353-s010.xlsx-ASMC_20kb-Interacting_Gene

Genes (164): IL1R1 DNAH6 CHRNB4 EPB41L2 DCLK2 PLCE1 ADRA1D CACNB2 YTHDF3 C1S ANK3 GGCX CANX STN1 FEM1C SEMA5B SLC22A3 NTM SYT9 PLEKHG1 PARK7 FAR2 CELSR2 HNF1A DHX58 PRDM16 LHFPL2 RHOA HHAT FHAD1 OSBPL10 VWDE SEMA5A APOA5 SLC39A8 KCNN3 NRXN3 SLC17A1 TMEM163 EHBP1L1 TSHZ2 ESR1 DPYD ATP2B1 MYL2 FAM13A CSMD2 KAT2A CBX7 IGF2R SLC4A4 JMJD1C CABLES2 R3HDM2 FOXP1 SELP NEK11 VLDLR ANKRD13B ABCB5 FNDC1 WWTR1 MRPL37 GSN PINX1 SUSD2 DNAJC5B SLC22A1 PPP4R2 FRY WWP2 GRHL1 FN1 SYNE2 MEPE NYNRIN TCF7L1 SLC44A2 ANGPTL4 FMN2 PAQR8 ADCY9 DTNA CLDN14 KCNE1 EPB41L4A GRIA1 ABCA1 POLB LY96 CPEB4 INHBC TTLL5 CDKN2C PRRX1 CAMTA1 ANXA4 KALRN MARCHF1 KCNAB1 SPPL2A FES DOK3 STMN1 KNG1 ZPR1 TM4SF4 PLCG1 AGXT2 PPFIA4 PHACTR1 OR52N2 DDAH1 GCKR CD46 MARCHF10 CNNM2 SRL UFSP1 TCF21 RSPH6A RCOR2 ACYP2 CNPY4 CUX2 SEMA6D MECOM P2RX3 RNF220 SMG6 HAO1 BMPR1B ARPC1A GFY PSD3 SH2D1B ARHGAP24 FABP7 COL4A1 SMAD3 MXD1 DAB2IP CYP17A1 ZDHHC22 MIA3 PDLIM5 NPC1 GDPD5 CAND2 ACHE CAV1 DYNC1I1 DNM2 CDH4 CORO6 MAST4 COLGALT2 GBF1 IL6R BTD NAV2 ZNF71 TKT MSI2
Column: hcg-12-e002353-s010.xlsx-ASMC_20kb-Nearest_reported_Gene

Genes (373): RNASEL ZNF438 HHAT APOL3 RPS12 APOL1 IL12B ERAP1 CHD9 TJAP1 SRRT RLF STARD13 PAFAH2 TM2D1 GBP4 SLC44A2 SMARCA4 LAMB3 ZNF17 HTR2B MFSD2A SMIM18 TRIT1 NT5C1A CHI3L1 GEM PRKCE ZNF618 ARHGEF12 YES1 SLC15A2 EDN1 SMAP2 CCDC163 FOS DECR1 LEKR1 WBP1L COG8 HPCAL4 SMPDL3A TFPI ZNF609 MED8 TNFAIP8 MYCL RHBDL2 SORBS3 ILRUN ATG16L1 TNFSF10 GIMAP2 BCAS3 TRIM67 CNR1 KLHL38 PNOC SORT1 SLC9A2 MX1 ANKRD61 APOBEC4 RNPEP TXNRD1 ADH5 CALB1 BTD AAAS MAP3K7CL SNX2 GPR63 FRK MARCKS GALNT2 GSS PPFIA2 NAT1 SLC8A1 TAF11 PDC ABRA PPT1 PMAIP1 GPA33 DUSP10 TIMP4 SPRED2 MEP1A MCC OXR1 ADAT1 PI4KB EFHD2 AHCTF1 AKT3 TRPC4AP IRAG1 TGOLN2 AGL MRPL44 STPG2 DYRK3 HEY2 RIMS3 GPRIN3 TBX15 RAD51D MARK2 BOP1 CCDC181 IRF2BP2 CITED4 WWTR1 SNX19 EXO5 RNF220 COL9A2 ZFAT PNPLA1 B3GALNT2 CEP126 NAT10 ATP13A3 NR3C1 UBE2J1 DPAGT1 BCL7A ERMAP KLHDC10 RNF19A APOBEC2 HINT3 TMEM71 ZNF691 TNFAIP3 CMAS KLHDC2 NPC1 LRRC63 SMG6 TLR10 MTUS1 CROT PSMA5 FCAMR HTR1B SV2A GIMAP5 EPB41L2 PRKCSH ING3 TGFBR3 ZDHHC2 FGD2 RERE ARHGEF3 BCKDHB N4BP2L2 AKR1A1 ZFP69B GORAB ADAT2 DNPH1 TMEM14A DCP1A TLR1 SOX5 DLK2 PPFIA4 MND1 USP49 TTC39B SLC7A8 IFNGR1 IKBKB CEP85L BAZ1A RPS13 SDAD1 ZFP69 SKAP2 ZNF684 ANKRD46 SBF2 POGZ NGDN PDLIM5 UBXN2B LAMA3 NAT2 STK11IP ZW10 CD46 SLC35A3 KCNQ3 PKD1L3 NTPCR LPL TGM2 SHARPIN ANAPC10 WIPF1 NDUFAF4 RPUSD4 UBE4A BRIP1 PIGR S100A8 KCNQ4 NDST3 PKIB ARTN BBS10 HPCAL1 SMAD3 FLT1 SORL1 FDFT1 JHY SCMH1 ZNF202 LMO2 ZFHX3 CUX2 TPD52L1 G0S2 GOPC CD180 LNX1 ZNF880 TSN SC5D WDR5B CLIP1 ALDH4A1 GRIP2 PYHIN1 CLP1 SMARCA2 ECT2 ZNF274 IFT43 S100A3 RAB3GAP2 ALS2CL HDAC9 VANGL1 TBPL1 LNPEP TMCO2 DMP1 ESPL1 ALDH1L2 ATP2B1 ADAMTS7 ZNF329 PTPRF NCOA7 VGLL4 SH2B3 CD247 RPS21 SNX27 RIOK3 STX7 LPP TRMT10B FSIP2 KCNV2 ULBP3 LNPK HAX1 SIPA1L1 UHMK1 ERCC4 TUBE1 R3HDM2 GLO1 UTRN FLVCR2 CCDC30 IL10 PLCE1 CDON SIN3B SUPT3H CAMK1G MAF1 FBF1 CACNA1E NCF2 ZMPSTE24 SNRPC IFI16 PCDH10 MET MAS1 HIVEP3 FBXO40 AIDA ACTR3C AGT MYL2 ALDH1A2 RUNX2 RPS6 PABPC4 PAQR3 FOXP1 INHBE ATP5MC1 TUFT1 MAD2L1BP TBX3 CORO6 AGPAT4 ARFGAP1 FUT4 TDRKH CD86 ARHGAP24 TGFB3 MCM3 RNF43 GINS3 PAQR8 S100A10 CLIC5 DDR2 ADAMTS15 YPEL2 DTNA NUDT2 KCNJ2 EGR3 TBC1D7 IL1RN REXO2 SFTPC VILL RASGRP3 RPRD1B B3GNT8 ARMC9 PROCR PPP1R14C MCM9 YIPF1 GPR183 C6orf163 FKBP5 IMPACT C1orf198 GZF1 ABCA1 POLQ CCDC80 EPGN CTR9 SSR3 TCEA2 MAST4 TPM3 HEYL PSMB4 SLC2A12 HMGCR MEF2D ETS1 THEM4 EPRS1 PUS3
Column: hcg-12-e002353-s010.xlsx-mTHP1-LPS_30kb-Interacting_Gene

Genes (194): F5 POFUT2 BRCA2 FAM89A CFDP1 GSS TTC39B ZNF618 WWTR1 POU2F1 MAP3K7CL TCF21 BTD GPRIN3 MFSD2A CPNE5 PKD1L3 SERPINE2 FLT1 ZNF71 MAST4 MCC FNDC1 WIPF1 SHROOM3 CORO6 AGL NLRP3 NUCLEOLIN FABP7 RCOR2 SLC9A4 HMOX1 DENND4C ARHGAP42 PRKCH SLC25A27 CHD9 KCNH2 SLC39A14 RNF220 SPEG SMAD3 IL18RAP FGD5 KDM4A IL6R CAND2 CST3 SLC12A9 LNX1 SETD6 PLCE1 SH2B3 AGPAT4 DTNA FDFT1 ABCG2 OR6N1 DLEC1 SFRP2 PRKCE FRK MIA3 INPP5D EPB41L2 BCL6 TGFBR3 TDRKH IL33R CNOT1 ATP2B1 NAP1L1 GALNT2 MEPE P2RX3 FBF1 CUX2 PPFIA4 ARHGAP24 COLGALT2 NPC1 MYO9B FHAD1 ZFHX3 SLC22A1 NAT2 HOXA3 KCNQ3 HIVEP1 DCP1A LMOD1 BMP1 VPS11 SLC2A12 UBAC2 SPAAR NUGGC SLC35F1 RNF19A YPEL2 GGT7 ARHGEF12 ASAH1 MACF1 STARD13 HDAC9 GGCX SLC44A2 MUTYH PDLIM5 SIPA1L1 WBP1L FOXP1 BLTP3A RARG MEF2D MYH7B SH2D1B TLR10 ZCCHC8 UFSP1 GPA33 UTRN KIAA1755 N4BP2L2 BCL7A ABCE1 MYH6 PAQR8 CABLES2 MRPL37 ACHE SMARCA4 FLI1 DLGAP1 ABCC10 MYL2 LEKR1 LRRC63 ARHGEF3 ATG7 PDGFRL BCAS3 PIGR ILRUN ANKRD13B R3HDM2 AGT LIG3 FCAMR INHBC TTLL5 TSLIG3A CAPN11 STMN1 TJAP1 MAPK14 PHACTR1 ST3GAL3 GRIK1 ZFPM2 DNAAF2 RGL1 ABCA1 KLHL38 ROS1 CAPN9 AKT3 FRMD5 SMAP2 PLEKHA7 KCNK5 PARK7 POLB PROCR NRG1 CASQ2 TMEM44 BCL2 PLA2G7 RARS2 SMG6 CEP85L SSBP3 SCN2B PSD3 FKBP5 CSNK1G3 UBE2Z PRRX1 PLEC MXD1 ACAD10
Column: hcg-12-e002353-s010.xlsx-mTHP1-LPS_30kb-Nearest_reported_Gene

Genes (813): REEP3 ASPH HIVEP3 AHCTF1 SMAD9 PPT1 SPATC1 CEP85L YPEL2 TM9SF1 KCNQ3 ARHGEF3 TMEM44 ATP2C1 EEF1AKMT1 EPGN SUPT3H CBX3 CAV2 TSN ZNF585B PSMB4 TMED1 PUS3 UBASH3B GRAMD1C NSG2 C1R MILR1 SENP7 ANKRD9 C1GALT1 RPL37A TBPL1 HTR1B TBX15 BLZF1 TMEM40 DPH1 SNX10 TRPC4AP SGK1 MEP1A SPAG1 MYL2 USP49 KCNK16 NAT1 ZNF385C ANKRD42 CARD14 RPRD1B CNOT7 MAP3K1 SH3BP5L MCC ZPR1 PARP10 MAT2A SSR3 PAFAH2 EXO5 ZNF438 DNPH1 ZFP69B FERD3L MED8 CNP APOBEC2 IL1R1 S100A8 PCDH10 SH2B3 TGM2 KCNIP2 AASDH SERTAD4 ZNF471 TMEM256 R3HDM2 CMTM8 AKR1A1 KCNK17 CALCRL PLCE1 PPM1G RMC1 SLC36A4 ADAT2 SORL1 GOLGB1 MTHFSD NPC1 CNR1 POP5 METTL18 HOXA5 NFIB AKAP7 NRXN3 MYO3B TGOLN2 NFKBIB ACTR3C BCKDHB NEMF PLA2G2F PARP2 GRIA1 MAD2L1BP NR3C1 SLC44A2 RNF7 PTH2 RIT2 PHACTR1 MTHFD1L CALB1 MX1 CCDC169-SOHLH2 ABCA1 STK17A TSPAN13 BCAS3 CDON BACE1 ST3GAL4 TIGD2 RFT1 C6orf163 PAQR8 DDAH1 GBP2 EFHD2 TEK GINS3 COL9A2 MEF2D EPB41L4A NDUFAF4 TDRD15 SUPT7L LPIN3 MIA3 DECR1 TNIK CDH4 CYP3A43 MLXIPL CORO6 POLQ EGFLAM PROCR SLC22A1 POGZ NCOA7 CACNA1E ATP13A3 VPS33A GBP4 TRAK1 BRIP1 BBS10 TPM3 CD180 IRF2BP2 HIC1 C1GALT1C1L LYRM7 NAT2 HAX1 THEM4 SMIM18 FLT1 ZMPSTE24 ARTN KCNK7 TRAIP GNA15 QRFP HRG AIG1 SRP54 IL1RN YIPF1 PSMA5 CLP1 STK11IP TM4SF1 TPD52L1 GZF1 MAF1 BACH1 ARHGEF12 EPRS1 ATG16L1 ERMAP NAV2 UTRN TUBE1 TIMP4 DRD3 TMCO2 FRK CTR9 SEMA5B RARB GPD1L TLR2 CNTRL HTR2B PIGR MYOG MSI2 ATP5MC1 LNX1 SORBS3 CMSS1 KLHL26 ZFP69 CST9L POLR1F NT5C1A TAF1B TM2D1 H4C11 NTPCR DDI2 ZSWIM2 CHRNB4 THBS1 ANXA4 PNOC DMWD TLR10 TMEM87B ILDR1 PDGFB LHX9 ULBP3 PCBP1 ARL14EP COG8 FBXO40 HPGDS PHLDA1 PAQR3 DKK4 SORT1 MARCKS GATAD2A EFEMP1 ETS1 GREM2 FDFT1 EFCAB5 ADAMTS7 MMEL1 LPP GJA1 RNF43 FOS GIMAP5 AGPAT4 TMEM184C CLIP1 AP1M2 BCL7A KCNAB1 TGIF1 WIPF1 WDR73 ERG28 NLE1 RASGRP3 LNPEP FSIP2 DCLK2 EPB41L2 PRKCE BEST1 DCP1A ARHGAP20 KIAA0319 TRMT10B SRRT FDX1 DNAL4 TMEM14A BLID FGD2 FETUB IL9 FLVCR2 DGKB RP1L1 PPFIA4 CHD9 USP4 PITX3 MTAP CDX2 MFSD2A LEKR1 HPCAL4 GNGT1 FGA BANK1 KCNK10 B3GNT8 CCDC112 KIFAP3 GEM TLCD2 IGF2R SLC2A12 ESR1 BMPR1B IKBKB NPR3 DMP1 BRCA2 ARMC12 KALRN BAZ1A TFPI2 CEP126 ALDH4A1 SEMA6D DNM2 TSPAN15 COPS6 PPP1R14C ELOVL3 LHFPL2 ANK3 S100A3 TESK2 CCDC121 SCHIP1 DTNBP1 FAR2 CA11 PTPRF WWTR1 RIOK3 SLC7A8 PPFIA2 ARL4A LAMA3 ILRUN IFI16 NAGK CCDC80 TRIM34 CNNM2 SLC8A1 COXFA4 CYB5R5 HOXA2 MND1 CITED4 LRRC40 ATP2B1 KCNV2 SIN3B SMARCA4 PUF60 CHRNB2 TSEN15 JHY MAP3K7CL GPAA1 RLF ARFGAP1 CAPG UBE4A MECOM HNF4G IL4 CDKN2C XAF1 NOL7 SNX19 SYNE2 BTD AGT PMAIP1 GNRH1 RPS6KA5 WBP1L CUX2 ZNF274 GALNT2 ADAMTS15 HDDC2 AQP9 SNX27 ADAMTSL1 SLC30A10 ZNF385B ANKMY2 TUFT1 LRRC30 PDE4B CMAS TLR1 CREB3 POMGNT2 SELENOK GPR63 PRG2 ZFHX3 LAMB3 CDH13 ABI2 CCER1 DDR2 RGS4 ARHGAP25 ERCC4 MAP2K6 TTC39B FNDC1 SPATA7 ZSCAN29 FCAMR OSBPL10 RNF220 DLK2 CCDC30 SELL TFPI MRPL44 TMEM200C PLEKHA1 ING3 TSC22D4 MTARC1 STARD13 SLC17A2 REXO2 BMP2K AKIRIN2 SHC4 PIP4P1 GBP5 GPR183 ZNF329 ARGFX HINT3 TCF21 LPCAT3 ANKRD28 TDRKH PRKCSH FBXL22 ZNF391 CHI3L1 GRIP2 GPRIN3 ESF1 RIPK3 GHDC TIPARP C1orf198 BET1 PRND ARHGAP24 USP50 JAG1 CHRNA1 SCPEP1 DPAGT1 ZNF880 CLIC5 NR1D1 ODAD4 RPS13 CCNT2 IQCJ GSS GPA33 GORAB NTM IFT43 HAO1 ALDH1L2 MAPRE3 AAAS RPEL1 CROT SV2A DAGLB GSPT1 SMG6 ZNF618 PDE7A ARMC9 GSN CABIN1 STAU2 SPPL2A FIRRM WNT8A FOXP1 SEM1 MET ELP6 NUDT2 PIWIL4 TMEM45A KLHDC10 CDH6 NKIRAS2 SLC9A2 ANKRD61 DYRK3 IGFBP3 SHARPIN MCM9 RGL1 COQ7 TOMM20 SBF2 IFT74 NCF2 MTUS1 PSMD5 SMARCD3 NOS1AP NDST3 DYNC2LI1 APOL3 ZFAT BOD1 GOPC IMPACT CAND2 SMPDL3A PABPC4 MAS1 RNASEL ABCD2 ANGEL2 LNPK VWDE PBXIP1 RNPEP CD46 ERAP1 TRABD2A CCDC200 KLHL38 IFNGR1 C1orf210 IQCB1 CRH SRL AKAP12 MAST4 ADAT1 TEX55 TMEM71 GYG1 ZNF17 ANAPC10 FGG ECT2 ALDH1A2 TBC1D7 SFTPC ALS2CL TCEA2 LRRC63 N4BP2L2 C5orf63 AKT3 GADL1 TAF1A ZSCAN5A POC5 DCN EDN1 APOL1 PDLIM7 CPD IL10 VILL SLC15A2 GTPBP4 INHBE BUD13 LECT2 PTPN3 CPEB4 TNFSF10 TSHZ2 RAD51D RUNX2 CTTNBP2NL STPG2 SLC14A2 FOXN2 RPL3 FGF5 C1orf94 NGDN SLC4A4 TIGIT IL12B HEY2 KCNQ4 TAF11 PRICKLE2 SH2D6 TJAP1 DLX5 GIMAP2 STXBP5 VANGL1 VGLL4 UBXN2B PKIB DPYD BLM LPL CCDC163 PARP11 BCO1 RAB3GAP2 PYHIN1 PLEKHG1 ZNF202 TNFAIP3 PI4KB CEP290 HOXD3 CREB5 KCNK15 ESPL1 OXR1 SLC2A2 ZW10 CELA2A ACYP2 MCMDC2 RIMS3 FHL3 ZSCAN9 NAT10 IL6 EOGT ABRA SMAP2 YES1 SLK DHX58 FGF1 DMAC2 CD247 POMP CRHR2 PNPLA1 B3GALNT2 SMARCA2 ZNF609 CAMK1G RPS21 TXNRD1 RIMS4 TRIM67 AGL TENT5A SOX5 GFY TMEM196 PRAM1 OR52B6 CFAP299 DAB2IP S100A10 MITF SLC45A1 HEYL SLC25A31 KLHDC2 TGFB3 SHBG KCNH1 SLC12A3 SMAD3 PDLIM5 PRR16 RCAN1 RHBDL2 UHMK1 SLC35A3 SLC22A2 LRRC25 ARID5B LMO2 CANX COMMD2 KCNJ2 LYRM2 BOP1 CAMTA1 FUT4 ABT1 PDC ADAT3 NUAK1 MPV17 AIDA RERE GIP IRS1 USP24 SKAP2 EGR3 RPL22L1 CLDN14 G0S2 SLC46A3 TRAP1 ANKRD46 FBF1 SIRT5 HOXA4 SC5D SSTR1 PGAP4 LEAP2 ZNF684 PMF1 RPS12 C8orf58 PPP4R2 NOA1 PIGU FKBP5 SH3PXD2A HPCAL1 WDR5B MARK2 RPS6 UBE2J1 PLS1 TGFBR3 AMN SNRPC FBXO11 SDAD1 ZDHHC22 HDAC9 ADH5 ZNF691 HMGCR IL3 TBX3 GLO1 RAB29 LDAH SPRED2 CACNB2 WWP2 FSTL4 DUSP10 MYCL MCM3 ZNF583 OSBPL3 TMSB10 DTNA STX7 PKD1L3 SNX2 TNFAIP8 ARPC1A CABLES1 UBA5 RPUSD4 HHAT IRAG1 BMP6 SCMH1 GIGYF2 HOXA9 ARHGAP12 BCAP29 RAB3D SLC25A28 SIK3 ZNF32 TRIT1 APOBEC4 MAP9 TRPM7 TAAR6 ADTRP CLEC14A AGXT2 HOXD9 CCDC181 CD86 MGST1 RNF19A ZDHHC2 SIPA1L1 EFNA3 GDPD5 RFTN2
Column: hcg-12-e002353-s010.xlsx-Merged-Interacting_Gene

Paper: PMC8104016 (part 1 of 2)
